Paper: PMC3925182
Gene lists read by software from the paper's tables and supplementary files (Rummagene). Names were converted to human gene symbols, whatever the organism studied; row order is not kept.

Column: pone.0088918.s005.doc-0-Gene_symbol
Caption: tissues were associated with cell metabolism (148 genes, Table S3), cell adhesion (90 genes, **Table S4**)  List of 90 genes associated with cell adhesion. (DOC)  Click here for additional data file
Genes (69): ADAM12, ADAM33, ADAMTS1, ADAMTS2, BGN, CDH11, CDSN, CEACAM1, CEACAM6, CEACAM7, CLDN10, CLDN17, CNTN1, COL10A1, COL11A1, COL12A1, COL14A1, COL17A1, COL1A1, COL4A6, COL5A1, COL5A2, DPT, DSC1, DSG2, ECM1, FAP, FBN2, FN1, IBSP, ITGA11, ITGA7, ITGA8, ITGB6, LAMA3, LAMB3, LAMC2, LYVE1, MATN3, MFAP2, MMP1, MMP10, MMP11, MMP12, MMP13, MMP14, MMP27, MMP3, MMP8, MMP9, MMRN1, MPZL2, MUC1, MUC5B, NDNF, NELL2, NLGN1, NTF4, PCDHGC3, PLAU, PPFIA1, RELN, SERPINE1, SERPINH1, SPP1, THBS2, TJP3, TNXB, VCAN

Column: pone.0088918.s003.doc-0-Gene_symbol
Caption: Among these genes, 549 up-regulated genes (41.7%, Table S1) and 766 down-regulated genes (58.3%, **Table S2**)  Down-regulated genes (≥1.5-fold) in ten cases of esophageal squamous cell carcinoma. (DOC)  Click here for additional data file
Genes (289): ABCA8, ABCC9, ABCF2, ACP3, ADAM33, ADAMTS1, ADGRB3, ADH1A, ADH1B, ADH7, ADIRF, ADRB1, AGFG2, AGR2, ALDH1A2, ALOX12, ANGPTL1, ANXA9, AQP3, AQP5, ASPA, ATP1A2, ATP6V1C2, AZGP1, B3GALT2, BBOX1, BMX, C1QTNF7, C7, CASQ2, CAVIN2, CCL14, CCL19, CCL28, CD163, CD1C, CD1E, CD200R1, CD24, CEACAM1, CEACAM4, CEACAM6, CEACAM7, CES2, CFD, CFH, CH25H, CIDEA, CLCA4, CLDN10, CLDN17, CLEC10A, CLEC3B, CLIC3, CLU, CNFN, CNGA3, CNR1, COL14A1, COXFA4L3, CP, CPA3, CRABP2, CRCT1, CRISP3, CSF3, CTSG, CXCR2, CYP11A1, CYP2C18, CYP2C9, CYP2E1, CYP3A5, CYP4B1, DAZ4, DCT, DDX43, DEFB104A, DENND2B, DIO2, DLGAP2, DNAJC8, DNASE1L3, DPT, DRD1, DUOX1, DUSP5, DYNC1H1, ECM1, ECRG4, EDN3, EHF, ELAPOR1, EMP1, EPB41L4A, EPHX2, EPM2A, EPS8L2, ERBB4, EVPL, FABP7, FAM107A, FCER1A, FLG, FLT3, FMO2, FOLR1, FUT6, FXYD1, GABRP, GALNT12, GBP6, GFRA2, GNA14, GP2, GPD1L, GPR171, GPR37, GPX3, GRAP2, GYS2, HMGCS2, HMGN5, HPGD, HS3ST1, ID4, IGSF10, IL18, IL1RN, IL22, IL26, IL33, IL36A, ITGA7, ITGA8, ITM2A, IVL, KAT2B, KCNA5, KIR2DL5A, KIT, KLK12, KLK13, KLRB1, KLRC2, KRT13, KRT32, KRT4, KRT78, LCN1, LDB3, LGALS2, LGI1, LPIN1, LRRC2, LRRC31, LYNX1, LYVE1, MAB21L2, MAL, MBD2, MLPH, MMP27, MMRN1, MPZL2, MS4A1, MSMB, MUC1, MUC5B, MYBBP1A, MYO6, MYOC, NBEA, NDNF, NELL1, NKX2-3, NKX3-1, NLGN1, NME5, NMU, NPAS3, NPY1R, NR3C2, OCLN, OGN, P2RX1, P2RY14, PCOLCE2, PCP4, PDK4, PEG3, PIP, PLCB4, PLGLB2, PLP1, PPL, PPP1R1A, PPP1R3C, PPP1R8, PRH1, PROM1, PRR4, PRSS27, PRSS3, PSCA, PTGDS, PTN, RAET1E, RCAN2, RELN, RGS13, RHCG, RLN2, RNASE4, ROPN1B, RPS15, RRAGD, RSPO2, SASH1, SCEL, SCGB1D2, SCGB2A1, SCGB2A2, SCIN, SCN3A, SCN7A, SCNN1B, SELENBP1, SERPINB1, SERPINB11, SERPINB13, SERPINB2, SERPINB4, SFRP1, SH2D1A, SLC13A4, SLC14A1, SLC27A6, SLC44A4, SLC5A7, SLIT3, SNURF, SORBS2, SORD, SOX6, SPINK5, SPINK7, ST6GALNAC1, STAP1, STATH, STN1, SULT2B1, SYCP3, SYTL3, TACR1, TCF21, TCN1, TF, TFAP2B, TFE3, TFF3, TGFBR3, TGM1, TGM3, TJP3, TKTL1, TMEFF2, TMOD3, TMPRSS11B, TMPRSS11E, TMPRSS2, TNXB, TOX3, TRDN, TREH, TRHDE, TRPM6, TSPAN12, TSPAN8, UPK1A, VSIG2, WFDC1, WIF1, ZBTB16, ZFP36L1, ZIK1, ZNF185, ZNF527, ZNF626

Column: pone.0088918.s004.doc-0-Gene_symbol
Caption: genes (of 715, 42.24%) in tumor tissues were associated with cell metabolism (148 genes, **Table S3**)  List of 148 genes associated with cell metabolism. (DOC)  Click here for additional data file
Genes (122): ACP1, ACP3, ADH1A, ADH1B, ADH7, ALOX12, APOC1, APOE, APOL1, ASPA, ATP1A2, ATP6V0D2, ATP6V1C2, B3GALT2, BBOX1, BCAT1, CA9, CES2, CH25H, CHI3L1, CLU, CP, CPA3, CPB1, CST1, CST2, CTDSP2, CTRB1, CTSG, CTSV, CYP11A1, CYP26A1, CYP27B1, CYP27C1, CYP2C18, CYP2C9, CYP2E1, CYP3A5, CYP4B1, DCT, DHRS2, DIO2, DNASE1L3, DUOX1, DUSP5, DUSP9, EPHX2, EPM2A, FABP7, FMO2, FUT6, GAD1, GALNT12, GDA, GPD1L, GPX3, GYS2, HK2, HMGCS2, HPGD, HS3ST1, HTATIP2, KAT2B, KLK12, KLK13, LCN1, LIPF, LOXL2, LPIN1, MME, MMEL1, NME5, NOX4, OAS3, OASL, OLR1, P3H3, PDK4, PGA3, PGC, PHYHIP, PLCB4, PLGLB2, PNKD, PNLIP, POLE4, PON3, PPP1R14C, PPP1R1A, PPP1R3C, PPP1R8, PPP4R4, PRSS21, PRSS27, PRSS3, PTGDS, PTPRR, PXDN, RNASE4, SERPINB1, SERPINB11, SERPINB13, SERPINB2, SLC27A6, SORD, SPINK1, SPINK5, SPINK7, ST6GALNAC1, SULF1, SULT2B1, TDO2, TGM1, TGM3, TKTL1, TMPRSS11B, TMPRSS2, TREH, TREX2, TRHDE, UCHL1, WFDC1

Column: pone.0088918.s002.doc-0-Gene_symbol
Caption: that 1315 genes showed differentially expression levels. Among these genes, 549 up-regulated genes (41.7%, **Table S1**)  Up-regualted genes (≥1.5-fold) in ten cases of esophageal squamous cell carcinoma. (DOC)  Click here for additional data file
Genes (248): ACP1, ACTA1, ADAM12, ADAMTS2, ADGRG6, AKAP3, ANO1, APOC1, APOE, APOL1, ATAD3B, ATP6V0D2, AURKA, AURKB, BCAP31, BCAT1, BCL7A, BGN, BIRC5, BMP1, C6orf15, CA9, CALB1, CALN1, CAPZA1, CCL26, CCL3, CCL7, CCN4, CCN6, CCND2, CCNF, CD177, CDC45, CDC6, CDCA3, CDH11, CDKN2A, CDSN, CDT1, CHEK1, CHRNA9, CNTN1, COL10A1, COL11A1, COL12A1, COL17A1, COL1A1, COL4A6, COL5A1, COL5A2, COL5A3, CPB1, CSAG2, CSF2, CSRP3, CST1, CST2, CTDSP2, CTRB1, CTSV, CTTN, CXCL10, CXCL11, CXCL5, CXCL8, CYP26A1, CYP27B1, CYP27C1, DCBLD1, DHRS2, DIAPH3, DIRAS3, DKC1, DKK2, DLX2, DLX5, DMRT1, DMRT2, DSC1, DSG2, DUSP9, EGFR, EGLN3, EN1, ENAH, EPHA7, EPHB2, EPYC, ESM1, EXOC5, FADD, FAP, FBN2, FGF19, FGFBP2, FN1, FOXM1, FREM2, FST, FZD2, GABRR1, GAD1, GAGE4, GAGE6, GAGE7, GAL, GDA, GDF15, GPATCH11, GPR39, GRP, HK2, HMGA2, HMGB3, HOXA10, HOXA9, HOXB7, HOXC10, HOXC13, HOXD11, HOXD13, HTATIP2, IBSP, IFI6, IGF2BP2, IGFBP1, IGFBP3, IGSF9, IL11, IL20, IL24, INHBA, ISG15, ITGA11, ITGB6, KIF20A, KIZ, KRT17, KRT75, KRT76, LAMA3, LAMB3, LAMC2, LANCL2, LGR5, LHX1, LHX2, LIPF, LOXL2, MAGEA1, MAGEA6, MATN3, MCM10, MCTP2, MEST, MFAP2, MKI67, MME, MMP1, MMP10, MMP11, MMP12, MMP13, MMP14, MMP3, MMP8, MMP9, MRGPRX3, MSX2, MTBP, MYL1, MYL2, NELL2, NOX4, NRG1, NTF4, OAS3, OASL, OLR1, PAEP, PCDHGC3, PDGFRL, PDPN, PF4V1, PGC, PLAC1, PLAU, PLEK2, PNKD, PNLIP, POLE4, PON3, POSTN, PPBP, PPFIA1, PPP1R14C, PPP4R4, PRSS21, PTGFRN, PTHLH, PTPRR, RAB3IP, RAD51, RBP1, RGS20, RRAS2, RXFP1, S100A7A, SCG2, SCG5, SERPINE1, SERPINH1, SESN3, SFRP4, SHOX2, SLC16A1, SLC2A1, SLC6A15, SLC7A8, SLCO1B3, SNAI2, SOST, SPINK1, SPP1, ST7, STC2, SYCP2, TDO2, TGFBI, THBS2, THY1, TNNC1, TREM2, TREX2, TRIO, TRIP13, TRNT1, UCHL1, VCAN, VGLL1, WNT2, WT1, ZIC1, ZMYND11, ZNF114, ZNF639, ZNF7

Column: pone.0088918.s006.doc-0-Gene_symbol
Caption: Table S3, cell adhesion (90 genes, Table S4), and the immune response (64 genes, **Table S5**)  List of 64 genes associated with immune response. (DOC)  Click here for additional data file
Genes (50): AZGP1, BCAP31, C1QTNF7, C7, CCL14, CCL19, CCL26, CCL28, CCL3, CCL7, CD163, CD177, CD1C, CD1E, CD200R1, CD24, CFD, CFH, CLEC10A, CRISP3, CXCL10, CXCL11, CXCL5, CXCL8, CXCR2, DEFB104A, DLGAP2, FCER1A, IFI6, IGSF10, IGSF9, IL11, IL18, IL1RN, IL22, IL26, IL33, IL36A, KIR2DL5A, KLRB1, KLRC2, LYNX1, MS4A1, PF4V1, PPBP, RAET1E, SCGB2A2, TFF3, TREM2, VSIG2
